Source: Rummagene, which extracts columns of genes from supplementary tables. Genes are given as human symbols even where the study used another organism, and not in the table's order.

Genes (10): CD44 CD53 FCER1G FPR1 FPR2 LYN MMP9 SMAD3 SMURF2 SOCS3
Column: fgene-12-671523.nxml--Gene_symbol
Caption: SOCS3, CD44, MMP9 (Figure 4). The score of each hub gene was shown in **Table 2**  The top 10 scores of hub genesFPR2SMAD3CD53FCER1GSMURF2FPR1LYNSOCS3CD44MMP9

Paper: PMC8116737
